Paper: PMC10568248
Gene lists read by software from the paper's tables and supplementary files (Rummagene). Names were converted to human gene symbols, whatever the organism studied; row order is not kept.

Column: mmr-28-05-13108.nxml--Gene
Caption: and the analysis results were loaded into Cytoscape 3.7.2 for visualization. As shown in **Table II**  Core targets of tanshinone IIA in the treatment of endometriosisVEGFAMMP9EGFRSRCMMP2ESR1HRASICAM1PPARGANXA5MAPK8IL2NOS3MAPK1
Genes (14): ESR1 ICAM1 IL2 ANXA5 VEGFA NOS3 MAPK8 MMP9 EGFR SRC PPARG HRAS MMP2 MAPK1
